Paper: PMC6923492
Gene lists read by software from the paper's tables and supplementary files (Rummagene). Names were converted to human gene symbols, whatever the organism studied; row order is not kept.

Column: mmc2.xlsx-Table_S3-Table_S3_Common_essential_genes_curated_by_Hart_et_al
Genes (357): ACTL6A ACTR6 ALYREF ANAPC4 ANAPC5 AP2S1 AQR ARCN1 ARL5B ATP6V0D1 ATXN7 BIRC6 BOP1 BPNT2 BPTF BRIX1 C11orf24 CAP1 CCNG1 CCNK CCT3 CCT4 CCT5 CCT6A CCT7 CCT8 CDC40 CDC5L CDK17 CHD4 CHMP2A CILK1 CLTC COPA COPB1 COPB2 COPE COPS2 COPS4 COPS6 COPS8 COPZ1 COX10 CPSF2 CPSF3 CSE1L CTDNEP1 DARS1 DDB1 DDX18 DDX21 DDX46 DDX49 DDX51 DDX54 DKC1 DLG5 DNAJC1 DNM2 DNTTIP2 DYNC1H1 DYNC1I2 DYNC2I1 EEF2 EFTUD2 EIF1AX EIF2B2 EIF2B3 EIF2B4 EIF2S2 EIF3A EIF3B EIF3C EIF3D EIF3E EIF3F EIF3G EIF3H EIF3I EIF4A3 EIF4E EIF5B EIF6 ERAP1 ERH ETF1 EXOSC10 FDPS FLAD1 FTSJ3 GABPA GAPDH GAR1 GEMIN2 GFUS GLYR1 GMPS GNL3 GTF3C4 HAUS1 HAUS7 HEATR1 HNRNPC HNRNPK HNRNPL HNRNPM HNRNPU HPS5 HSPA9 HSPE1 IARS2 IFT25 IMP4 INCENP INTS9 IQGAP1 ISCU JADE3 JMJD1C KARS1 KICS2 KPNB1 KRAS LARS2 LIAS LSM4 LSM6 LUC7L3 LZIC MAPK6 MAPKAP1 MED12 MED14 MED30 MMAB MRPS31 MSANTD3 MTFMT MTREX MTX1 NAA10 NAA38 NACA NAPA NAPG NCBP1 NEDD8 NPTN NT5C2 NUDT21 NUP133 NUP205 NUP54 NUP58 NUP93 NUP98 NUTF2 NXF1 OPA1 PABPN1 PAFAH1B1 PAPOLA PARN PCBP1 PCBP2 PDE8A PDHA1 PFDN2 PFN1 PHB1 PHB2 PHF5A PHYH PLAGL2 POLR1B POLR2D POLR2F POLR2I POP5 PPIE PPP2R1A PPP2R2D PPP5C PREB PRKAA1 PRKAB2 PRKDC PRPF18 PRPF19 PRPF3 PRPF31 PRPF38A PRPF8 PRUNE1 PSMA1 PSMA2 PSMA3 PSMA4 PSMA6 PSMB2 PSMB3 PSMB5 PSMB6 PSMC1 PSMC2 PSMC3 PSMC4 PSMD1 PSMD11 PSMD12 PSMD13 PSMD2 PSMD4 PSMD7 RAN RANBP2 RBM14 RBM17 RBM22 RBM25 RBMX RILPL2 RNF139 RPA1 RPA2 RPL10 RPL10A RPL11 RPL12 RPL13 RPL13A RPL14 RPL18 RPL18A RPL19 RPL23A RPL24 RPL26 RPL27 RPL3 RPL30 RPL31 RPL32 RPL34 RPL35 RPL35A RPL36 RPL37 RPL37A RPL38 RPL4 RPL5 RPL6 RPL7 RPL7A RPLP0 RPLP2 RPN2 RPP38 RPP40 RPS11 RPS12 RPS13 RPS14 RPS15 RPS15A RPS17 RPS18 RPS19 RPS20 RPS24 RPS25 RPS26 RPS27A RPS3 RPS3A RPS4X RPS5 RPS6 RPS7 RPS8 RPS9 RPSA RRM1 RRM2B RTF1 RTRAF RUVBL1 RUVBL2 SDAD1 SF3A1 SF3A2 SF3B1 SF3B2 SF3B3 SF3B4 SF3B5 SFPQ SKIC8 SLC25A43 SMC1A SMC3 SNRNP200 SNRNP27 SNRPB SNRPC SNRPD1 SNRPD2 SNU13 SNW1 SON SRBD1 SRCAP SRFBP1 SRRT SRSF1 SRSF3 SSR1 STRN SUPT5H SUPT6H SUPV3L1 TBC1D25 TBCE TCERG1 TDRD3 TFIP11 THOP1 TIMM10 TOMM40 TPR TRIR TRRAP TSEN2 TUBA1B TUBB TUBGCP2 U2AF1 U2AF2 UBA1 UBB UBL4A USP39 VCP VTA1 WDR12 WDR33 XAB2 XIAP XPO1 YY1 ZBTB48 ZC3H13 ZC3H18 ZFR ZNF160 ZNF207

Column: mmc2.xlsx-Table_S3-Unnamed_1
Genes (358): ACTL6A ACTR6 ALYREF ANAPC4 ANAPC5 AP2S1 AQR ARCN1 ARL5B ATP6V0D1 ATXN7 BIRC6 BOP1 BPNT2 BPTF BRIX1 C11orf24 CAP1 CCNG1 CCNK CCT3 CCT4 CCT5 CCT6A CCT7 CCT8 CDC40 CDC5L CDK17 CHD4 CHMP2A CILK1 CLTC COPA COPB1 COPB2 COPE COPS2 COPS4 COPS6 COPS8 COPZ1 COX10 CPSF2 CPSF3 CSE1L CTDNEP1 DARS1 DDB1 DDX18 DDX21 DDX46 DDX49 DDX51 DDX54 DKC1 DLG5 DNAJC1 DNM2 DNTTIP2 DYNC1H1 DYNC1I2 DYNC2I1 EEF2 EFTUD2 EIF1AX EIF2B2 EIF2B3 EIF2B4 EIF2S2 EIF3B EIF3C EIF3D EIF3E EIF3F EIF3G EIF3H EIF3I EIF4A3 EIF4E EIF5B EIF6 ERAP1 ERH ETF1 EXOSC10 FDPS FLAD1 FTSJ3 GABPA GAPDH GAR1 GEMIN2 GFUS GLYR1 GMPS GNL3 GTF3C4 HAUS1 HAUS7 HEATR1 HNRNPC HNRNPK HNRNPL HNRNPM HNRNPU HPS5 HSPA9 HSPE1 IARS2 IFT25 IMP4 INCENP INTS9 IQGAP1 ISCU JADE3 JMJD1C KARS1 KICS2 KPNB1 KRAS LARS2 LIAS LSM4 LSM6 LUC7L3 LZIC MAPK6 MAPKAP1 MED12 MED14 MED30 MMAB MRPS31 MSANTD3 MTFMT MTREX MTX1 NAA10 NAA38 NACA NAPA NAPG NCBP1 NEDD8 NPTN NT5C2 NUDT21 NUP133 NUP205 NUP54 NUP58 NUP93 NUP98 NUTF2 NXF1 OPA1 PABPN1 PAFAH1B1 PAPOLA PARN PCBP1 PCBP2 PDE8A PDHA1 PFDN2 PFN1 PHB1 PHB2 PHF5A PHYH PLAGL2 POLR1B POLR2D POLR2F POLR2I POP5 PPIE PPP2R1A PPP2R2D PPP5C PREB PRKAA1 PRKAB2 PRKDC PRPF18 PRPF19 PRPF3 PRPF31 PRPF38A PRPF8 PRUNE1 PSMA1 PSMA2 PSMA3 PSMA4 PSMA6 PSMB2 PSMB3 PSMB5 PSMB6 PSMC1 PSMC2 PSMC3 PSMC4 PSMD1 PSMD11 PSMD12 PSMD13 PSMD2 PSMD4 PSMD7 QARS1 RAN RANBP2 RBM14 RBM17 RBM22 RBM25 RBMX RILPL2 RNF139 RPA1 RPA2 RPL10 RPL10A RPL11 RPL12 RPL13 RPL13A RPL14 RPL18 RPL18A RPL19 RPL23A RPL24 RPL26 RPL27 RPL3 RPL30 RPL31 RPL32 RPL34 RPL35 RPL35A RPL36 RPL37 RPL37A RPL38 RPL4 RPL5 RPL6 RPL7 RPL7A RPLP0 RPLP2 RPN2 RPP38 RPP40 RPS11 RPS12 RPS13 RPS14 RPS15 RPS15A RPS17 RPS18 RPS19 RPS20 RPS24 RPS25 RPS26 RPS27A RPS3 RPS3A RPS4X RPS5 RPS6 RPS7 RPS8 RPS9 RPSA RRM1 RRM2B RTF1 RTRAF RUVBL1 RUVBL2 SARS1 SDAD1 SEM1 SF3A1 SF3A2 SF3B1 SF3B2 SF3B3 SF3B4 SF3B5 SFPQ SKIC8 SLC25A43 SMC1A SMC3 SNRNP200 SNRNP27 SNRPB SNRPC SNRPD2 SNU13 SNW1 SON SRBD1 SRCAP SRFBP1 SRRT SRSF1 SRSF3 SSR1 STRN SUPT5H SUPT6H SUPV3L1 TBC1D25 TBCE TCERG1 TDRD3 TFIP11 THOP1 TIMM10 TOMM40 TPR TRIR TRRAP TSEN2 TUBA1B TUBB TUBGCP2 U2AF1 U2AF2 UBA1 UBB UBL4A USP39 VCP VTA1 WDR12 WDR33 XAB2 XIAP XPO1 YY1 ZBTB48 ZC3H13 ZC3H18 ZFR ZNF160 ZNF207

Column: mmc2.xlsx-Table_S4-Table_S4_PanCancer_oncogenes_curated_by_Bailey_et_al
Genes (31): AKT1 BRAF CDK4 CTNNB1 CUL1 EGFR ERBB2 FGFR2 FGFR3 GNA11 GNAQ GTF2I HRAS IDH1 KRAS MAP2K1 MAPK1 MYC NFE2L2 NRAS PCBP1 PIK3CA PIK3R2 PPP2R1A PTPN11 RAC1 RHOA SF3B1 SOS1 SPOP U2AF1

Column: mmc2.xlsx-Table_S5-Table_S5_Common_non-essential_genes_curated_by_Hart_et_al
Genes (900): ABCG8 ACCSL ACTL7A ACTL7B ACTL9 ACTRT1 ADAD1 ADAM18 ADAM2 ADAM20 ADAM30 ADGRD2 ADGRG7 ADH7 AFM AICDA AIPL1 ALPG ALPI ALX3 AMELX ANKRD30A ANKRD60 ANTXRL APOA4 APOBEC1 APOF AQP12A AQP8 ARGFX ART1 ASB17 ASIC5 ASZ1 ATOH1 ATP4B ATP6V1G3 AWAT1 AWAT2 B3GNT6 BANF2 BARHL1 BEND2 BHLHE23 BMP10 BMP15 BPIFA1 BPIFA3 BPIFB3 BPIFB6 BPIFC BPY2 BRDT BSND C10orf120 C10orf53 C16orf78 C17orf78 C1orf146 C20orf173 C20orf203 C8A C8B CABP2 CABP5 CABS1 CACNG2 CACNG3 CACNG5 CATSPER4 CBLL2 CCDC172 CCDC83 CCKAR CCL1 CCT8L2 CD200R1L CDCP2 CDX2 CDX4 CDY1 CDY1B CDY2A CDY2B CEACAM7 CELA2A CELA3A CELA3B CER1 CETN1 CFHR2 CFHR5 CHAT CHRNA6 CHRNB3 CLCA1 CLDN17 CLEC2A CLEC3A CLEC6A CLRN1 CNBD1 CNGA2 CNGB3 CNPY1 CNTNAP5 COL20A1 COX7B2 CPXCR1 CRNN CRX CRYGB CSH1 CSHL1 CSN2 CSN3 CST11 CST4 CST5 CST8 CST9 CST9L CSTL1 CT45A2 CT45A5 CT47A11 CTCFL CTRB1 CXorf66 CYLC2 CYP11B1 CYP11B2 CYP26C1 CYP2A13 CYP2C19 CYP4A22 CYP4F8 CYP7A1 DAZ1 DAZ2 DAZ3 DAZ4 DAZL DCAF4L2 DCAF8L1 DCANP1 DDI1 DDX4 DEFA5 DEFA6 DEFB103B DEFB104A DEFB106A DEFB107A DEFB118 DEFB123 DEFB126 DEFB127 DEFB129 DGAT2L6 DGKK DMP1 DMRT1 DMRTB1 DMRTC2 DPRX DRD3 DRGX DSG4 DSPP DTX2 DUSP21 DUX4 DUXA DYNAP EFCAB3 EGR4 ELOA2 ENTHD1 ESX1 EVX1 F13B F9 FABP2 FAM47A FAM47B FAM47C FCRL4 FEZF1 FEZF2 FFAR1 FGF3 FGF4 FGF6 FIGLA FLG2 FMR1NB FNDC7 FNDC9 FOXB1 FOXB2 FOXD4L3 FOXD4L4 FOXE3 FOXN1 FOXR1 FRG2 FRMD7 FSCB FUT5 FUT9 G6PC1 GABRA1 GABRA6 GAGE1 GAGE2C GALNTL5 GALR1 GALR3 GARIN3 GARIN4 GARIN6 GBP7 GCG GCM2 GDF2 GFRA4 GFRAL GH2 GHRH GHSR GJA10 GJA8 GK2 GKN2 GLRA1 GLRA2 GLT6D1 GML GOLGA6L2 GOT1L1 GPR101 GPR119 GPR139 GPR148 GPR151 GPR152 GPR26 GPR31 GPR32 GPR45 GPR50 GPR52 GPR78 GPRC6A GPX5 GPX6 GRK1 GRM4 GRM5 GRM6 GSC2 GSTA5 GSX1 GSX2 GUCA2A GUCY2F H1-8 H2AC1 H2BC1 H2BW1 H2BW2 H4C7 HAO1 HCRTR2 HDGFL1 HHLA1 HMX1 HOXB1 HOXD12 HRG HRH3 HSFY1 HSFY2 HTN3 HTR1A HTR2C HTR3C HTR3D HTR3E HTR5A HTR6 IAPP IFIT1B IFNA10 IFNA14 IFNA16 IFNA17 IFNA2 IFNA21 IFNA4 IFNA5 IFNA6 IFNA7 IFNA8 IFNB1 IFNK IFNL1 IFNL2 IFNL3 IFNW1 IL12B IL13 IL17A IL17F IL21 IL22 IL25 IL26 IL3 IL31 IL36A IL36B IL36RN IL38 IL9 INS INSL5 INSL6 INSM2 INSRR IQCF1 IRGC ISX ITIH6 IZUMO2 KASH5 KCNA10 KCNB2 KCNG4 KCNK10 KCNK16 KCNK18 KCNV1 KHDC3L KIF2B KIR2DL1 KIR3DL3 KLK12 KLK9 KRT2 KRT25 KRT26 KRT28 KRT33A KRT35 KRT36 KRT37 KRT38 KRT40 KRT71 KRT73 KRT74 KRT75 KRT76 KRT77 KRT78 KRT82 KRT84 KRT85 KRT86 KRT9 KRTAP1-1 KRTAP10-1 KRTAP10-10 KRTAP10-11 KRTAP10-12 KRTAP10-2 KRTAP10-4 KRTAP10-5 KRTAP10-6 KRTAP10-7 KRTAP10-8 KRTAP10-9 KRTAP11-1 KRTAP13-1 KRTAP13-2 KRTAP13-3 KRTAP13-4 KRTAP15-1 KRTAP17-1 KRTAP19-3 KRTAP23-1 KRTAP26-1 KRTAP3-2 KRTAP4-11 KRTAP4-12 KRTAP4-2 KRTAP4-4 KRTAP4-7 KRTAP5-2 KRTAP9-2 KRTAP9-3 KRTAP9-4 LALBA LBX1 LCN9 LCT LGALS13 LGALS14 LHFPL5 LHX3 LHX5 LIM2 LIN28A LIPM LRIT1 LRIT2 LRRC10 LUZP4 LYZL1 LYZL2 LYZL6 MAGEA10 MAGEA11 MAGEB1 MAGEB10 MAGEB18 MAGEB3 MAGEB4 MAGEC3 MAS1 MAS1L MBD3L1 MBD3L2 MBL2 MC2R MC3R MC5R MEP1A MEP1B MEPE MFRP MMD2 MMP20 MMP21 MMP26 MMP27 MOGAT3 MORC1 MRGPRD MRGPRX1 MRGPRX2 MRGPRX4 MS4A10 MS4A13 MS4A5 MSGN1 MT1B MTNR1B MUC17 MUC7 MUCL3 MYBPC3 MYF5 NANOGNB NANOS2 NCR2 NDST4 NEBL NEUROD2 NEUROD4 NEUROD6 NEUROG1 NKX2-1 NKX2-2 NLRP4 NLRP5 NLRP8 NLRP9 NMS NOBOX NOTO NOX3 NPFFR1 NPHS2 NPSR1 NPVF NR2E1 NUTM1 NYX OC90 OLIG2 OLIG3 OOSP2 OPALIN OPN1LW OPN5 OR10A2 OR10A4 OR10A5 OR10H1 OR10H2 OR10H3 OR10J1 OR10R2 OR10S1 OR10X1 OR10Z1 OR11A1 OR12D2 OR12D3 OR13C3 OR13D1 OR14A16 OR1A1 OR1A2 OR1B1 OR1D2 OR1E1 OR1E2 OR1G1 OR1L6 OR1N2 OR1S1 OR1S2 OR2AK2 OR2AT4 OR2C1 OR2C3 OR2D2 OR2D3 OR2F1 OR2G2 OR2G3 OR2H1 OR2J2 OR2L3 OR2T1 OR2T10 OR2T12 OR2T2 OR2T27 OR2T33 OR2T4 OR2T5 OR2W1 OR3A1 OR3A2 OR3A3 OR4C11 OR4C3 OR4D1 OR4D10 OR4D11 OR4D9 OR4K17 OR51B6 OR51D1 OR51F2 OR51T1 OR51V1 OR52A1 OR52A5 OR52B2 OR52B6 OR52E8 OR52I2 OR52K2 OR52L1 OR52M1 OR52R1 OR52W1 OR56A1 OR56A4 OR56B1 OR5AU1 OR5C1 OR5I1 OR5M1 OR5M10 OR5P2 OR5P3 OR5T1 OR5T2 OR5T3 OR5V1 OR5W2 OR6A2 OR6K6 OR6S1 OR6V1 OR7A17 OR7C2 OR7D4 OR7G2 OR8A1 OR8B8 OR8G5 OR8U1 OR8U3 OR9Q2 OTOP1 OTOP3 OTOR OTP OTUD6A OTX2 PAGE3 PANX3 PASD1 PAX1 PAX4 PBOV1 PCARE PDCL2 PDE6H PDILT PDX1 PDYN PGK2 PGLYRP2 PGLYRP3 PIWIL1 PIWIL3 PKD1L3 PLA2G2E PLA2G2F PLA2G4E PNLIP PNLIPRP1 PNLIPRP2 PNPLA5 POM121L12 POTEA POTED POTEG POTEH POU3F4 POU4F2 POU4F3 POU5F2 PPP3R2 PRAMEF1 PRAMEF19 PRAMEF2 PRAMEF4 PRAMEF7 PRB1 PRB4 PRDM13 PRDM14 PRDM7 PRDM9 PRG3 PRLH PRLHR PROP1 PRR27 PRSS33 PRSS37 PRSS38 PRSS41 PRSS55 PRSS58 PRY2 PSKH2 PTF1A RAX RAX2 RBM46 RBMXL2 RBMY1A1 RBMY1B RBMY1D RBMY1E RBMY1F RBMY1J RBP3 RBPJL RD3 RDH8 REDIC1 REG3A RESP18 RETNLB RFPL3 RFPL4B RFX6 RHO RHOXF2 RNASE10 RNASE11 RNASE12 RNASE13 RNASE8 RNASE9 RND2 RNF113B RNF17 RP1 RP1L1 RPE65 RPTN RS1 RTL4 RTP1 RTP2 RXFP2 RXFP3 S100A7A S100G SAGE1 SAMD7 SAXO5 SCGB1D1 SCN10A SCP2D1 SCRT2 SDR9C7 SEC14L3 SEMG2 SERPINA12 SERPINA7 SERPINA9 SERPINB12 SHCBP1L SHOX SI SIGLECL1 SIX6 SLC10A2 SLC13A1 SLC17A2 SLC17A6 SLC18A3 SLC22A12 SLC22A13 SLC22A24 SLC22A25 SLC22A6 SLC22A8 SLC22A9 SLC25A2 SLC25A31 SLC2A2 SLC2A7 SLC32A1 SLC34A1 SLC36A3 SLC39A12 SLC6A18 SLC6A5 SLC6A7 SLC7A13 SLCO1B1 SLCO6A1 SLITRK1 SLITRK2 SOHLH1 SOX1 SOX14 SP8 SPACA1 SPACA5 SPACA7 SPATA16 SPATA21 SPATA31A7 SPATA31D1 SPATA32 SPEM1 SPINK14 SPO11 SPPL2C SPRR4 SSTR4 SSX3 SSX5 SSX7 STATH STPG4 SULT6B1 SUN5 TAAR1 TAAR2 TAAR5 TAAR6 TAAR8 TAAR9 TAS1R2 TAS2R1 TAS2R13 TAS2R16 TAS2R39 TAS2R40 TAS2R41 TAS2R42 TAS2R43 TAS2R46 TAS2R50 TAS2R60 TAS2R7 TAS2R8 TAS2R9 TBC1D21 TBL1Y TBPL2 TBR1 TBX10 TBXT TCHHL1 TEDDM1 TEX101 TEX13A TEX28 TEX44 TEX55 TFAP2D TFDP3 TGIF2LX TGIF2LY TGM6 TKTL2 TLX1 TMEM132D TMEM174 TMEM207 TMEM225 TMIGD1 TMPRSS11A TMPRSS11B TMPRSS11F TMPRSS12 TMPRSS15 TNR TPD52L3 TPH2 TPRX1 TPTE TREML4 TRHR TRIM40 TRIM42 TRIM43 TRIM48 TRIM49 TRIM51 TRIM60 TRIM67 TRIML1 TRPC5 TRPC7 TRPM1 TRPV5 TSBP1 TSGA13 TSHB TSPAN16 TSPO2 TSPY1 TSPYL6 TSSK1B TSSK2 TXNDC8 TYR UBQLN3 UMOD UROC1 USP17L2 USP26 USP29 UTS2R VAX1 VCX3A VHLL VN1R2 VN1R4 VN1R5 VPREB1 VRTN VSX2 WFDC10A WFDC11 WFDC9 XAGE2 XAGE5 XKR7 ZAN ZCCHC13 ZG16 ZIC3 ZIM3 ZNF648 ZNF679 ZNF804B ZNRF4 ZP2 ZP4 ZSWIM2

Column: mmc2.xlsx-Table_S5-Unnamed_1
Genes (899): ABCG8 ACCSL ACTL7A ACTL7B ACTL9 ACTRT1 ADAD1 ADAM18 ADAM2 ADAM20 ADAM30 ADGRD2 ADGRG7 ADH7 AFM AICDA AIPL1 ALPG ALPI ALX3 AMELX ANKRD30A ANKRD60 ANTXRL APOA4 APOBEC1 APOF AQP12A AQP8 ARGFX ART1 ASB17 ASIC5 ASZ1 ATOH1 ATP4B ATP6V1G3 AWAT1 AWAT2 B3GNT6 BANF2 BARHL1 BEND2 BHLHE23 BMP10 BMP15 BPIFA1 BPIFA3 BPIFB3 BPIFB6 BPIFC BPY2 BRDT BSND C10orf120 C10orf53 C16orf78 C17orf78 C1orf146 C20orf173 C20orf203 C8A C8B CABP2 CABP5 CABS1 CACNG2 CACNG3 CACNG5 CATSPER4 CBLIF CBLL2 CCDC172 CCDC83 CCKAR CCL1 CCT8L2 CD200R1L CDCP2 CDX2 CDX4 CDY1 CDY1B CDY2A CDY2B CEACAM7 CELA2A CELA3A CELA3B CER1 CETN1 CFHR2 CFHR5 CHAT CHRNA6 CHRNB3 CLCA1 CLDN17 CLEC2A CLEC3A CLEC6A CLRN1 CNBD1 CNGA2 CNGB3 CNPY1 CNTNAP5 COL20A1 COX7B2 CPXCR1 CRNN CRX CRYGB CSH1 CSHL1 CSN2 CSN3 CST11 CST4 CST5 CST8 CST9 CST9L CSTL1 CT45A2 CT45A5 CT47A11 CTCFL CTRB1 CXorf66 CYLC2 CYP11B1 CYP11B2 CYP26C1 CYP2A13 CYP2C19 CYP4A22 CYP4F8 CYP7A1 DAZ1 DAZ2 DAZ3 DAZ4 DAZL DCAF4L2 DCAF8L1 DCANP1 DDI1 DDX4 DEFA5 DEFA6 DEFB103B DEFB104A DEFB106A DEFB107A DEFB118 DEFB123 DEFB126 DEFB127 DEFB129 DGAT2L6 DGKK DMP1 DMRT1 DMRTB1 DMRTC2 DPRX DRD3 DRGX DSG4 DSPP DTX2 DUSP21 DUX4 DUXA DYNAP EFCAB3 EGR4 ELOA2 ENTHD1 ESX1 EVX1 F13B F9 FABP2 FAM47A FAM47B FAM47C FCRL4 FEZF1 FEZF2 FFAR1 FGF3 FGF4 FGF6 FIGLA FLG2 FMR1NB FNDC7 FNDC9 FOXB1 FOXB2 FOXD4L3 FOXD4L4 FOXE3 FOXN1 FOXR1 FRG2 FRMD7 FSCB FUT5 FUT9 G6PC1 GABRA1 GABRA6 GAGE1 GAGE2C GALNTL5 GALR1 GALR3 GARIN3 GARIN4 GARIN6 GBP7 GCG GCM2 GDF2 GFRA4 GFRAL GH2 GHRH GHSR GJA8 GJA9 GK2 GKN2 GLRA1 GLRA2 GLT6D1 GML GOLGA6L2 GOT1L1 GPR101 GPR119 GPR139 GPR148 GPR151 GPR152 GPR26 GPR31 GPR32 GPR45 GPR50 GPR52 GPR78 GPRC6A GPX5 GPX6 GRK1 GRM4 GRM5 GRM6 GSC2 GSTA5 GSX1 GSX2 GUCA2A GUCY2F H1-8 H2AC1 H2BC1 H2BW1 H2BW2 H4C7 HAO1 HCRTR2 HDGFL1 HHLA1 HMX1 HOXB1 HOXD12 HRG HRH3 HSFY1 HSFY2 HTN3 HTR1A HTR2C HTR3C HTR3D HTR3E HTR5A HTR6 IAPP IFIT1B IFNA10 IFNA14 IFNA16 IFNA17 IFNA2 IFNA21 IFNA4 IFNA5 IFNA6 IFNA7 IFNA8 IFNB1 IFNK IFNL1 IFNL2 IFNL3 IFNW1 IL12B IL13 IL17A IL17F IL21 IL22 IL25 IL26 IL3 IL31 IL36A IL36B IL36RN IL38 IL9 INS INSL5 INSL6 INSM2 INSRR IQCF1 IRGC ISX ITIH6 IZUMO2 KASH5 KCNA10 KCNB2 KCNG4 KCNK10 KCNK16 KCNK18 KCNV1 KHDC3L KIF2B KIR2DL1 KIR3DL3 KLK12 KLK9 KRT2 KRT25 KRT26 KRT28 KRT33A KRT35 KRT36 KRT37 KRT38 KRT40 KRT71 KRT73 KRT74 KRT75 KRT76 KRT77 KRT78 KRT82 KRT84 KRT85 KRT86 KRT9 KRTAP1-1 KRTAP10-1 KRTAP10-10 KRTAP10-11 KRTAP10-12 KRTAP10-2 KRTAP10-4 KRTAP10-5 KRTAP10-6 KRTAP10-7 KRTAP10-8 KRTAP10-9 KRTAP11-1 KRTAP13-1 KRTAP13-2 KRTAP13-3 KRTAP13-4 KRTAP15-1 KRTAP17-1 KRTAP19-3 KRTAP23-1 KRTAP26-1 KRTAP3-2 KRTAP4-11 KRTAP4-12 KRTAP4-2 KRTAP4-4 KRTAP4-7 KRTAP5-2 KRTAP9-2 KRTAP9-3 KRTAP9-4 LALBA LBX1 LCN9 LCT LGALS13 LGALS14 LHFPL5 LHX3 LHX5 LIM2 LIN28A LIPM LORICRIN LRIT1 LRIT2 LRRC10 LUZP4 LYZL1 LYZL2 LYZL6 MAGEA10 MAGEA11 MAGEB1 MAGEB10 MAGEB18 MAGEB3 MAGEB4 MAGEC3 MAS1 MAS1L MBD3L1 MBD3L2 MBL2 MC2R MC3R MC5R MEP1A MEP1B MEPE MFRP MMD2 MMP20 MMP26 MMP27 MOGAT3 MORC1 MRGPRD MRGPRX1 MRGPRX2 MRGPRX4 MS4A10 MS4A13 MS4A5 MSGN1 MT1B MTNR1B MUC17 MUC7 MUCL3 MYBPC3 MYF5 NANOGNB NANOS2 NCR2 NDST4 NEUROD2 NEUROD4 NEUROD6 NEUROG1 NKX2-1 NKX2-2 NLRP4 NLRP5 NLRP8 NLRP9 NMS NOBOX NOTO NOX3 NPFFR1 NPHS2 NPSR1 NPVF NR2E1 NUTM1 NYX OC90 OLIG2 OLIG3 OOSP2 OPALIN OPN1LW OPN5 OR10A2 OR10A4 OR10A5 OR10H1 OR10H2 OR10H3 OR10J1 OR10R2 OR10S1 OR10X1 OR10Z1 OR11A1 OR12D2 OR12D3 OR13C3 OR13D1 OR14A16 OR1A1 OR1A2 OR1B1 OR1D2 OR1E1 OR1E2 OR1G1 OR1L6 OR1N2 OR1S1 OR1S2 OR2AK2 OR2AT4 OR2C1 OR2C3 OR2D2 OR2D3 OR2F1 OR2G2 OR2G3 OR2H1 OR2J2 OR2L3 OR2T1 OR2T10 OR2T12 OR2T2 OR2T27 OR2T33 OR2T4 OR2T5 OR2W1 OR3A1 OR3A2 OR3A3 OR4C11 OR4C3 OR4D1 OR4D10 OR4D11 OR4D9 OR4K17 OR51B6 OR51D1 OR51F2 OR51T1 OR51V1 OR52A1 OR52A5 OR52B2 OR52B6 OR52E8 OR52I2 OR52K2 OR52L1 OR52M1 OR52R1 OR52W1 OR56A1 OR56A4 OR56B1 OR5AU1 OR5C1 OR5I1 OR5M1 OR5M10 OR5P2 OR5P3 OR5T1 OR5T2 OR5T3 OR5V1 OR5W2 OR6A2 OR6K6 OR6S1 OR6V1 OR7A17 OR7C2 OR7D4 OR7G2 OR8A1 OR8B8 OR8G5 OR8U1 OR8U3 OR9Q2 OTOP1 OTOP3 OTOR OTP OTUD6A OTX2 PAGE3 PANX3 PASD1 PAX1 PAX4 PBOV1 PCARE PDCL2 PDE6H PDILT PDX1 PDYN PGK2 PGLYRP2 PGLYRP3 PIWIL1 PIWIL3 PKD1L3 PLA2G2E PLA2G2F PLA2G4E PNLIP PNLIPRP1 PNLIPRP2 PNPLA5 POM121L12 POTEA POTED POTEG POTEH POU3F4 POU4F2 POU4F3 POU5F2 PPP3R2 PRAMEF1 PRAMEF19 PRAMEF2 PRAMEF4 PRAMEF7 PRB1 PRB4 PRDM13 PRDM14 PRDM7 PRDM9 PRG3 PRLH PRLHR PROP1 PRR27 PRSS33 PRSS37 PRSS38 PRSS41 PRSS55 PRSS58 PRY2 PSKH2 PTF1A RAX RAX2 RBM46 RBMXL2 RBMY1A1 RBMY1B RBMY1D RBMY1E RBMY1F RBMY1J RBP3 RBPJL RD3 RDH8 REDIC1 REG3A RESP18 RETNLB RFPL3 RFPL4B RFX6 RHO RHOXF2 RNASE10 RNASE11 RNASE12 RNASE13 RNASE8 RNASE9 RND2 RNF113B RNF17 RP1 RP1L1 RPE65 RPTN RS1 RTL4 RTP1 RTP2 RXFP2 RXFP3 S100A7A S100G SAGE1 SAMD7 SAXO5 SCGB1D1 SCN10A SCP2D1 SCRT2 SDR9C7 SEC14L3 SEMG2 SEPTIN14 SERPINA12 SERPINA7 SERPINA9 SERPINB12 SHCBP1L SHOX SI SIGLECL1 SIX6 SLC10A2 SLC13A1 SLC17A6 SLC18A3 SLC22A12 SLC22A13 SLC22A24 SLC22A25 SLC22A6 SLC22A8 SLC22A9 SLC25A2 SLC25A31 SLC2A2 SLC2A7 SLC32A1 SLC34A1 SLC36A3 SLC39A12 SLC6A18 SLC6A5 SLC6A7 SLC7A13 SLCO1B1 SLCO6A1 SLITRK1 SOHLH1 SOX1 SOX14 SP8 SPACA1 SPACA5 SPACA7 SPATA16 SPATA21 SPATA31A7 SPATA31D1 SPATA32 SPEM1 SPINK14 SPO11 SPPL2C SPRR4 SSTR4 SSX3 SSX5 SSX7 STATH STPG4 SULT6B1 SUN5 TAAR1 TAAR2 TAAR5 TAAR6 TAAR8 TAAR9 TAS1R2 TAS2R1 TAS2R13 TAS2R16 TAS2R39 TAS2R40 TAS2R41 TAS2R42 TAS2R43 TAS2R46 TAS2R50 TAS2R60 TAS2R7 TAS2R8 TAS2R9 TBC1D21 TBL1Y TBPL2 TBR1 TBX10 TBXT TCHHL1 TEDDM1 TEX101 TEX13A TEX28 TEX44 TEX55 TFAP2D TFDP3 TGIF2LX TGIF2LY TGM6 TKTL2 TLX1 TMEM132D TMEM174 TMEM207 TMEM225 TMIGD1 TMPRSS11A TMPRSS11B TMPRSS11F TMPRSS12 TMPRSS15 TNR TPD52L3 TPH2 TPRX1 TPTE TREML4 TRHR TRIM40 TRIM42 TRIM43 TRIM48 TRIM49 TRIM51 TRIM60 TRIM67 TRIML1 TRPC5 TRPC7 TRPM1 TRPV5 TSBP1 TSGA13 TSHB TSPAN16 TSPO2 TSPY1 TSPYL6 TSSK1B TSSK2 TXNDC8 TYR UBQLN3 UMOD UROC1 USP17L2 USP26 USP29 UTS2R VAX1 VCX3A VHLL VN1R2 VN1R4 VN1R5 VPREB1 VRTN VSX2 WFDC10A WFDC11 WFDC9 XAGE2 XAGE5 XKR7 ZAN ZCCHC13 ZG16 ZIC3 ZIM3 ZNF648 ZNF679 ZNF804B ZNRF4 ZP2 ZP4 ZSWIM2

Column: mmc2.xlsx-TableS6-Table_S6_PanCancer_tumour_suppressor_genes_curated_by_Bailey_et_al
Genes (75): AJUBA APC ARHGAP35 ARID1A ARID2 ATF7IP ATM ATRX AXIN1 BAP1 BCOR BRCA1 BRD7 CASP8 CDH1 CDK12 CDKN1A CDKN2A CHD8 CREBBP CTCF CTNND1 CUL3 DDX3X DNMT3A EP300 EPHA2 FAT1 FBXW7 FUBP1 GPS2 HLA-A HLA-B IRF2 JAK1 KANSL1 KDM6A KMT2A KMT2B KMT2C KMT2D MAP2K4 MAP3K1 MGA NCOR1 NF1 NF2 NIPBL NOTCH1 NSD1 PBRM1 PIK3R1 PSIP1 PTEN RASA1 RB1 RBM10 RNF111 RNF43 RPL5 RUNX1 SCAF4 SETD2 SMAD4 SMARCA1 STAG2 STK11 TCF12 TGFBR2 THRAP3 TP53 TRAF3 TSC1 USP9X VHL
